Gene lists read by software from the paper's tables and supplementary files (Rummagene). Names were converted to human gene symbols, whatever the organism studied; row order is not kept.

Genes (257): ABCG2, ACE, ACTB, ADAM10, ADAM8, ADGRE1, ALCAM, ALK, ANPEP, ART1, ART4, ATP1B3, BCAM, BEX3, BLNK, BMI1, BMPR1A, BMPR1B, BSG, BST1, BST2, BTLA, CCR1, CCR2, CCR3, CCR4, CCR5, CCR6, CCR7, CCR8, CCR9, CD101, CD109, CD14, CD151, CD160, CD163, CD164, CD177, CD180, CD19, CD2, CD207, CD226, CD24, CD244, CD247, CD248, CD27, CD274, CD276, CD320, CD33, CD34, CD36, CD37, CD38, CD3D, CD3E, CD3G, CD4, CD40, CD44, CD46, CD47, CD48, CD5, CD52, CD53, CD55, CD6, CD63, CD68, CD69, CD7, CD70, CD74, CD79A, CD79B, CD80, CD81, CD82, CD83, CD86, CD8A, CD9, CD93, CD96, CDCP1, CDH5, CR2, CSF1R, CSF2RA, CTLA4, CXCR1, CXCR2, CXCR3, CXCR5, CXCR6, DDR1, DPP4, ENG, ENPEP, ENPP1, ENTPD1, EPCAM, EPHA7, F3, FAS, FCER1A, FCER1G, FCGR1A, FCGR2B, FGFR1, FGFR2, FGFR3, FGFR4, FLT3, FLT3LG, FUT4, FYN, FZD7, GAPDH, GATA1, GATA2, GATA3, GP9, GYPA, HMMR, HP, ICAM1, ICAM2, ICAM4, ICAM5, ICOSLG, IFITM1, IFNAR1, IFNGR1, IGF1R, IGSF3, IL18RAP, IL1R1, IL1R2, IL2RA, IL2RB, IL3RA, IL4R, IL5RA, IL6R, IL6ST, IL7R, INSR, ITGA1, ITGA2, ITGA2B, ITGA3, ITGA4, ITGA5, ITGA6, ITGAE, ITGAL, ITGAM, ITGAV, ITGAX, ITGB1, ITGB2, ITGB3, ITGB4, ITGB5, ITGB7, JAM2, KDR, KEL, KIT, KLRB1, KLRC1, KLRD1, KLRK1, KRT20, LAG3, LAIR1, LAMP1, LAMP2, LAMP3, LEPR, LGR5, LIFR, LRP1, LY6D, LY6E, LY6S, LY75, LY9, MEIS1, MELTF, MLXIP, MME, MPL, MRC1, MRC2, MS4A1, MS4A2, MST1R, MUC1, MUC13, MYLIP, NCAM1, NECTIN3, NGFR, NT5E, PDGFRA, PDGFRB, PECAM1, PGP, PLAUR, PRNP, PROCR, PROM1, PTGDR2, PTGFRN, PTPRC, PVR, RHAG, RUNX1, RUNX2, SDC1, SELL, SELP, SELPLG, SEMA4D, SEMA7A, SIGLEC1, SIGLEC5, SLAMF1, SLAMF7, SLC3A2, SLC4A1, SPN, TEK, TERT, TFRC, THBD, THY1, TLR1, TLR2, TLR3, TLR4, TLR9, TNFRSF13B, TNFRSF1A, TNFRSF4, TNFRSF8, TNFRSF9, TNFSF10, TNFSF4, TNFSF8, VCAM1
Column: 13059_2016_1010_MOESM1_ESM.xlsx-Table_S1-Gini_index_related_statics_for_the_qPCR_dataset_from_Guo_et_al_2013; 13059_2016_1010_MOESM2_ESM.xlsx-cluster2-Cluster_2_differential_expressed_gene_results_for_qPCR_data_from_Guo_et_al_study; 13059_2016_1010_MOESM2_ESM.xlsx-cluster3-Cluster_3_differential_expressed_gene_results_for_qPCR_data_from_Guo_et_al_study; 13059_2016_1010_MOESM2_ESM.xlsx-cluster4-Cluster_4_differential_expressed_gene_results_for_qPCR_data_from_Guo_et_al_study; 13059_2016_1010_MOESM2_ESM.xlsx-cluster5-Cluster_5_differential_expressed_gene_results_for_qPCR_data_from_Guo_et_al_study

Paper: PMC4930624
